Source: Rummagene, which extracts columns of genes from supplementary tables. Genes are given as human symbols even where the study used another organism, and not in the table's order.

Genes (424): PCNT, REV3L, MPHOSPH8, PXN, DGCR8, SMAD3, SOAT2, NEK3, UXT, SMN1, EREG, HNRNPUL1, CAPN10, UHRF2, EGFR, ITGB2, UBE2E1, MAP4K1, TNXB, PRMT7, TGM3, PRDX1, TARDBP, ERI1, KIZ, RNF168, NOL8, E2F1, POLE3, GSK3B, RPL11, HMGN2, WFS1, RBBP8, KCTD13, ARHGEF6, H1-3, SMC4, CCT6B, CD27, CDA, METTL1, CYFIP1, MYL2, SMG6, USP1, H2AC14, IL4, RPS6KA5, RANBP9, DDB1, DHCR24, ING3, SKAP2, ATXN3, KITLG, BLM, POLG, FAF1, SRSF7, GAS1, GTSE1, NCK2, MYO6, L3MBTL2, CBX2, HDAC6, MDM4, DVL1, MYSM1, SF3B1, PCNA, RSRC1, PHB1, PPP2R3B, NUF2, CCND1, WIPF1, PDS5B, MCM3, TAF6L, NOP56, POLD3, ZNF346, PHLDA3, HDAC4, ARID1A, XRN2, VCL, OPHN1, TTLL3, NDUFS4, ATG10, CDC42EP2, POLL, SNRNP70, MCM6, IL10, CHRNA3, ACVRL1, TTF2, BMPR2, DDX17, CLASP1, SF3A2, KMT2E, CDC42, INTS10, ING5, DNM2, H1-5, EVL, H4C1, MCM5, PDGFB, DICER1, ACIN1, AREG, H2BC9, NEK6, DMC1, GPS1, CHMP1A, LIG3, STMN1, SETMAR, DEDD2, CEP135, RRM1, HELLS, RNH1, MADD, HNRNPC, RPAIN, DYRK2, POLD1, POLA1, CPAP, LPXN, BARD1, POLH, CHD6, SFPQ, TENT4A, KAT6A, TJP1, SYNPO, HIRIP3, ADAM17, CDKN2C, INTS7, TAOK3, RAC1, CHEK1, MACROH2A1, CHAF1A, RTEL1, KHDRBS1, LSM1, HMGB2, HACD3, SRPK2, NUSAP1, RBM25, ORC5, PBRM1, HCFC1, FBXO5, FOXC1, CDK5RAP3, IVNS1ABP, AGRN, MAU2, RAD51D, POLA2, RCC1, CDK6, GFI1, SRSF1, TRRAP, MAZ, PABPC1, SMC1A, CDKN2D, RBBP4, PSEN1, PTGES3, NPM1, REPS2, BRIP1, CYP24A1, SMUG1, NT5E, SRSF10, SMARCAD1, BAIAP2, KIF15, KIF11, TPM1, USF1, IFI16, RRM2, HERC5, SIK1, MICA, SRRM1, BRPF1, RFC4, COX10, RNASEH2A, SH2D3C, ALB, IMP4, EPC1, TOP2A, TERF2IP, BIRC5, AGO4, USP22, CDK7, MCM7, PRKCZ, TUBGCP6, STAT5B, DNMT1, UPF3A, SMC2, GAS7, FYRD1, IL1B, SLC7A6, H2AX, XRCC5, CD3E, RPS19, IFT172, ATP23, BRCA2, FANCA, AGO3, SKP2, CDKN1C, SRSF6, PILRB, ATR, CDC7, CDC25A, SRSF2, HDAC10, CDC16, PCF11, AIF1, ADIPOR2, SRSF4, SUN2, DCTN3, CSF2, CBX3, GJC1, RASSF1, MAPK8IP3, ILF3, PKMYT1, CDC45, RHOA, SUPT4H1, CCNE2, L3MBTL1, ARID1B, NOD1, CCNT2, MUTYH, RPL5, CD3G, RAD54L, TUBGCP3, SNRPD3, CXCL8, JADE3, DMTN, HNRNPD, SFN, PHIP, DNA2, INCENP, SAFB, MSH5, SNRPB, TOPBP1, POLE, RIDA, ATXN7, WAS, SMARCA4, SF3A1, MAD2L2, DDX39A, PPP1R15A, H2BC13, BAZ2A, EIF3A, EIF2B5, PMS1, NPAT, ANAPC2, TPR, NHEJ1, FMN2, TTF1, CDC42EP4, H2BC14, LIG4, CETN2, RBM15B, AKT1, MLF1, MPHOSPH6, SHC1, CDK13, NASP, CTCF, ACHE, LSM8, INTS8, HNRNPH3, KIF22, POLD4, CEP63, FEN1, CUL4A, CDC37, CHAF1B, CDK11B, BABAM2, SPHK1, ATRIP, RBM5, FOXN3, CORO1A, PABPC3, DDX11, DCTN2, MCM3AP, NDE1, PTPRC, CXCL3, RAG1, PRP4K, XRCC3, INHBA, POLQ, BRD1, S100A11, REV1, LIG1, CKS1B, UBE2V1, RBM14, BMP2, BAZ1B, CNTRL, CAV2, TRA2B, NCAPD3, KLK8, ACTN1, PCBP2, CPSF6, ZFP36L1, FGD3, PMF1, USF2, DERL1, ERCC5, TRIM6, TENT2, H1-4, TDP1, ANAPC5, KNL1, DUT, GJD3, TRIM4, TRNT1, DOCK2, GADD45A, H1-2, ZNF638, SF1, TRMU, KNTC1, RFC3, HMGB1, CDKN2B, CARD10, MCM2, AUH, PPP1R9B, TYMS, SRSF11, POLK, JMJD6, WDR33, ANAPC11, ACTC1, RIOK3, PCM1, PIK3R1, KIFC1, NT5M, SATB1, NAP1L4, RBM6, THG1L, SRSF5, CDC42EP1, PFN2, MRE11, CCDC88C, RAD51B, FGD6, HNRNPDL, GOT1, PCBP3
Column: pone.0025991.s001.xlsx-CENPP-Unnamed_1

Genes (526): SNRPC, HBP1, SH2D3A, GMNN, ZNHIT6, RNGTT, NLRP3, NOVA1, SRSF6, PAIP1, PMS1, SRSF7, PIH1D1, NPAT, H2AC4, PFKL, PF4, MSH3, CCNT1, AGO1, RANBP9, RAD51AP1, BBS5, SMG5, CLDN14, NDUFS4, RINT1, CDC27, DNMT3B, SETX, PARD3, MSH5, GSK3A, CCNE2, CAPZA2, F7, DNM3, TPPP, TAF5L, NUAK2, PDGFB, NAPG, KAT7, LATS1, RPL14, PARD6B, PBRM1, RHOA, CDKN2D, FOXO4, APTX, RECQL, DUT, DGKD, USP16, DHX16, TAPBP, SRSF4, TERF2IP, SMAD4, ADD1, RUNX3, RNF168, CLN3, APC, IL1A, PSMG2, SETMAR, CENPE, EDN2, XRCC4, KAT5, XRN2, NCBP2, BRPF1, KPNA1, NCK1, INTS12, NIPBL, POT1, ING3, ZFYVE9, PAPOLA, CAPZA1, PRKRA, GTF2H1, MIS12, TNFSF13, KATNA1, FKBP1A, DGKZ, RFC1, PDS5B, ORC5, MAP3K11, CENPH, U2AF1, RAD21, CDC40, FYRD1, ZFP42, USF2, ABI2, TPD52L1, TSN, SMAD1, JAG2, TSEN2, CALR, TENT2, WDR6, SRSF11, L3MBTL2, KIFC1, UPF3B, PIK3R1, TGM3, ANAPC5, RHOQ, PURA, HNRNPDL, CEP76, CTR9, KRT19, CUL4B, SLC7A7, NDE1, RING1, UBE2B, NIFK, SF3A3, SLBP, SMARCAL1, CPAP, KPNA3, RNF8, SRSF10, TGFA, RRP9, DIS3, NCK2, INTS7, PHF5A, TUBE1, SRPK1, RHOB, HDAC3, PSRC1, CCNA2, MCM3, HPRT1, CDK4, STK16, BLM, SP100, DBF4, TPM1, TRNT1, SET, TRMU, PRPF3, MICA, RPL11, PRKCD, H1-2, ATG9B, ZRANB2, APPL1, ENY2, NOP14, AGO3, NHERF1, AKR1C1, POLE3, CSNK1E, SDCBP, CRYAB, GAS7, TOP3A, FBXO5, NDUFS8, CSTF2, DBR1, SMARCC1, RB1, SPMAP2, ZWILCH, SMARCAD1, RPS15, ATXN3, PARP1, PNRC2, UHMK1, STMN1, TRIM16, PPP6C, GATAD2A, HDAC8, CDC25A, PRIM2, MSH2, NDC80, WIPF1, PFDN6, NDC1, PRKCG, AP2S1, RPL7, BUB1, TXNL4A, TRA2B, NUP133, PCNT, ARHGEF2, CALY, SYNCRIP, CNTRL, TAP2, H2AX, CDC16, MPHOSPH10, SF3B1, CLASP2, TAF1, PDGFA, ATG5, NHP2, MFN2, RRM2, PRP4K, POLQ, KNL1, H4C1, PPIG, EXOSC9, ACVRL1, RBM5, CIT, ATXN7, SMARCA5, CDH13, PBK, SUMO1, MAP3K9, TADA3, BTG2, LPXN, EGFR, FXYD5, ABRAXAS1, ACVR1, PPP1R15A, EEF1E1, MDFIC, SMAD6, MAD2L1, CLASP1, PTPN1, DOCK7, RAD17, E2F1, UIMC1, MCM3AP, MAP7, TPX2, AGO4, RRAGC, IL1B, CPSF3, RBPJ, RAD23A, REV1, BRCA2, MAPRE1, LIMA1, OPA1, NCAPG, PRPF18, EXOSC5, AFAP1L2, LSM6, CDK13, SUPT7L, SYNPO, MLH1, POLA1, KIF15, BARD1, NSD3, SART1, GPX3, RPL5, PPT1, CDK10, RNMT, TRIM27, AREG, ADD2, CSTF1, CD74, GRSF1, ERCC6, ADSL, HUWE1, AGRN, FOXM1, SOX6, TSPYL2, WDR12, LYST, RAD9A, NOP58, MAD2L2, SNRPG, EYA2, PRC1, TOPORS, TOMM22, SSB, TRAF1, NOL3, BTG3, TTK, GTSE1, DDX20, SLU7, ACTL6A, EDNRB, POLB, VMA21, CLU, SCARA5, RPS6KA5, SMC2, ATR, CEP135, CLPB, TARDBP, UBE2N, USP1, HERC5, QTRT2, MAPK10, MUL1, KHSRP, CDC42, MYSM1, EIF2B5, OGG1, VAMP3, NT5E, SAFB, DDX1, GLI1, HDAC5, ERCC1, ETF1, TRIM21, RBBP4, RASSF1, TADA2A, KCNQ5, ARL2, SNRPD2, ING5, DFFB, SRPK2, BUB3, CDK5RAP1, SASS6, HEXIM2, ANAPC4, ATF6, CHAF1B, RAB8A, CDC45, DKC1, NUSAP1, MAP3K2, TNKS, SNRPB2, FSCN2, NOP56, BRD8, XRCC6, CRNKL1, CTNNB1, FSCN1, MAU2, RBM6, LSM5, HMGN2, SFSWAP, AGGF1, GLI2, AASS, HNRNPUL1, RFC4, CENPF, GEMIN5, SIK1, SNRPD1, RPA2, SUV39H2, SRC, HMGB2, USP39, CSDC2, KIF2C, LSM2, RBMY1B, REV3L, PRDX5, WRNIP1, HAT1, NOTCH2, BCL6, H2AC6, POLH, ATM, ATXN1, GTF2H4, EIF2A, CUL1, AMBP, BCAS2, XAB2, IFI16, MGMT, POLD4, SEH1L, RIPK1, ADRM1, RRM1, ZBTB17, RAD18, TLN1, DAXX, DUSP11, ZW10, LSM3, RBBP8, EXOSC7, DUSP10, MAP1S, ENPP1, NCBP1, RIOK3, SRRM1, SUN2, TESK2, RNF20, CDK2, CDCA5, CDCA8, CDK5R1, NUP205, HINFP, IL1RAP, PSMG1, OCLN, INTS6, USP22, RUVBL1, INO80, AP3S1, FGD6, EYA3, AKT1, NUF2, BRPF3, TOPBP1, DDIT3, DTYMK, KRT7, ANAPC10, TYMS, UPF2, SERBP1, QPRT, SHROOM3, ARL8B, ERCC8, AUH, KLHDC3, H1-4, TSC1, MCM7, NOL8, NUFIP1, PRKCZ, BMP7, RBM15B, ORC3, CHD6, CEP63, EIF2B1, GNL1, NDEL1, GLRX2, CDK11B, HSPA5, CARD10, PRPF4, SMC4, TAOK3, ATP23, H2BC3, COX18, LSM8, ERCC3, NCAPH, INCENP, MORF4L1, SFN, DCTN1, ATG4C, MAD2L1BP, URM1, SNRNP40, LLGL1, DUSP9, CYBA, BRCA1, CUL3, IVNS1ABP
Column: pone.0025991.s001.xlsx-CENPQ-Unnamed_1

Genes (529): IFI16, INO80, REV1, ACTL6A, CDCA8, PPT1, UPF1, TMEM70, CCNT1, RBPJ, TARDBP, EIF2B5, RINT1, H4C1, ATR, NOD1, CCNE2, SRSF7, CLPB, TTK, H2AC4, SRSF6, CENPE, SYNCRIP, SFN, EXOSC5, DDX1, RBBP4, SMARCA4, EGFR, H2AC7, RECQL, LSM4, ATP5IF1, DFFB, IGFBP4, EPRS1, USF1, CAPN10, DIS3, BRPF1, SRSF4, MPHOSPH6, CLASP1, P2RX7, PABPC4, SMC1A, SETX, RFC4, SNCA, SNRPB, DBF4, H2BC13, CDK2, KRT7, PDGFC, HACD3, TCF7L1, TRIB1, DNMT1, NDC1, FANCC, RNASEH2A, SUGT1, RPL7, SPAST, ZFP36L1, ATG12, SNRNP200, MGMT, PIK3R1, NHERF2, UIMC1, ADRB2, MAP3K11, JAG2, SAFB, TRIOBP, INTS10, CSTF1, OCLN, NCAPG, PMS1, SYNPO, GSK3B, KAT5, PRIM2, UBE2B, SNRNP40, NUF2, PRKRA, EDN2, MID1IP1, PARP1, SNRPA1, MAP3K9, EDNRB, AMBP, LONP1, PHF5A, INTS6, RFC3, ERCC4, CEP135, USP39, MCM5, CYP24A1, PCNT, H2BC3, DOCK7, ATF4, SRSF10, GSN, EDN1, PCNA, HSPD1, RFC1, ARID1B, CDC40, SIK1, CAPZA1, TESK2, XAB2, INTS12, IGF2, U2AF1, TMSB4Y, QTRT2, NCK2, TERF2IP, ING3, SF3A2, GJD3, DKC1, UPF3B, TERF2, CHAF1B, TUBGCP6, RPL11, MCM6, SKP2, MLH3, AGO1, E2F1, IVNS1ABP, MTIF3, HDAC3, CDC7, RFC5, ARID1A, TTF1, HERC5, AASS, XRN2, JMJD6, RNMT, CHEK2, PRKCG, NHEJ1, CRNKL1, STRN3, TUBE1, UXT, RBM5, KHDRBS1, DMTN, EIF2B3, LATS1, TOPBP1, CDK11B, DHX16, PTBP1, SF3B1, DMAP1, TGFA, SMC2, CUL4A, TNFSF13, NUP205, GNL1, MCM4, RRM1, NDUFS7, LPXN, AGO3, PRPF4, GTSE1, SF3A1, APTX, POLB, MUL1, JADE3, NCBP1, L3MBTL2, PSMG1, FAF1, NCK1, ANAPC4, RIOK3, DBR1, SETMAR, PSEN1, DHX38, CALR, MAPK10, IL1RAP, PHIP, CDC42EP2, MAD2L1, CUL1, RAD54L, SDCBP, FKBP1A, FGD6, RNPS1, LIG1, SLU7, CDK5RAP1, H1-4, CEP63, CDC25A, ORC1, PRMT7, DUSP11, H2BC9, GRSF1, MAP3K6, ATG4C, NONO, CCNT2, USP16, GMNN, RAD51AP1, JMY, PRKCD, BLM, POLD4, APBB2, PPIG, POLG, CDC42, THRA, MCM7, SFSWAP, SMAD3, MPHOSPH8, CTCF, GADD45G, AKAP8, RRAGC, MFN2, CIT, MAEL, BCS1L, HCFC1, MRPS9, DNM2, TRNT1, HDAC4, NOL8, CSDC2, KIFAP3, EXOSC9, SNRPD3, PARD3, NAE1, CDK5R1, SMARCAD1, AUH, MAZ, PPP6C, LSM5, CTR9, DHX15, TAF5L, PRP4K, STMN1, UBE2N, RPS17, INCENP, NUFIP1, FOXO4, TOPORS, NIFK, ANAPC10, POLE3, RNGTT, TAF12, RNF8, ERCC1, MAD2L1BP, KPNA3, KIZ, NOP56, ATXN7, PBRM1, SP100, URM1, CENPH, NUAK2, DDX17, PRLR, KHSRP, CEP76, RRP9, CDKN2D, CSTF2, AP3S1, GLI2, AIFM1, CUL3, HAT1, SOX6, GOPC, DUSP10, SET, CPSF3, SORBS1, ERCC5, CHAF1A, AGGF1, ARHGEF6, NDUFAF1, MPHOSPH10, RBMY1B, NDUFS5, RPA2, SNRPD2, WRN, TRIT1, INTS7, GLRX2, MAP3K2, ERCC8, POT1, TRIM21, RBM15B, PDGFB, SSB, SRRM1, TUBGCP3, RHOB, THAP1, TTF2, AGO4, POLQ, USP1, PPP5C, PDS5B, PFDN6, BUB1B, RSRC1, AURKAIP1, RUVBL1, INTS9, HMGN2, CTNNB1, ORC3, POLA1, MRPS26, GPX3, EYA3, RAD51, IL12A, CARM1, ATG5, TXNL4A, AGRN, ATP7A, UHRF2, POLA2, HMGB2, ATP23, ETF1, KIF15, KNL1, CLU, SMARCB1, KATNB1, CDC16, TRIM35, ADSL, PCF11, MYC, LSM3, XRCC4, TRIM27, XRCC6, TPM1, NDUFS4, NUSAP1, MCM2, RAD23A, MAP3K4, HFE, SASS6, NASP, NCAPH, WRNIP1, RNF20, DSCC1, LSM7, FSCN2, NAA10, NUP133, F7, EIF2A, TRA2B, TAF1, DLG1, MAD2L2, PNRC2, CDK6, DGKD, ATXN3, HUWE1, SUN2, TRMU, RBMS2, SHROOM3, HMGB1, BRCA1, PRDX5, NIPBL, H1-2, CNTRL, GATAD2A, TENT2, RPS28, ANAPC5, STK16, RBBP8, RBM6, NOP58, ATF6, MAP2K7, DDX20, REV3L, PARD6B, DDX39A, FBXO31, SAMM50, HNRNPDL, SERBP1, BRCA2, CALY, RAD18, PRPF6, SPMAP2, NDE1, ORC5, EXO1, HIRIP3, WDR12, ING5, DTYMK, MYSM1, KCNQ5, MSH3, GTF2H1, KIF2C, ADRM1, RNF168, TGFB2, RRM2, WIPF1, NSD3, MTRF1, CHFR, PPIH, SMARCA5, FADS1, RUNX3, LYST, H2AC6, MAU2, TRIM6, ACD, CDC42EP1, KRT19, SNRPB2, TOMM22, MCM3, DDIT3, DFFA, SRSF11, SF3A3, TJP1, PBK, PSMG2, SHC1, UPF3A, CKS1B, MAP1S, AFAP1L2, EDA2R, ZBTB17, CDC45, USF2, ZRANB2, LSM8, TSN, HDAC8, NOP14, RAB8A, SNRPD1, RPL14, SRSF1, TNIK, DUT, SMARCA2, FBXO5, MUTYH, RPS15, APC, GAS7, APPL1, PRIM1, TERT, KATNA1, RASSF1, ING4, CDC25B, NHP2, TNKS, KPNA1, CPAP, PRKCZ, TRIM16
Column: pone.0025991.s001.xlsx-CENPR-Unnamed_1

Genes (420): IVNS1ABP, HAT1, ATXN3, JMY, PES1, SEH1L, VCP, SMG7, H2BC13, RBMY1B, ADRM1, APBB2, HELB, PCF11, NHEJ1, BLM, FGD6, INTS7, CRNKL1, BAX, RBBP4, UBE2N, PCBP1, CDKN1C, TRIM27, GADD45A, SF3A3, CSDC2, SERBP1, SET, USP1, CCNE2, CDC42EP1, SNRPD3, CEP76, XRCC6, RAD51, SPMAP2, ZBTB17, ACTL6A, CDK11B, ING5, MYL2, MSH6, SAA1, CPSF3, RNF168, NCBP1, SMG5, RECQL, NCBP2, BRPF1, TIMM50, DFFA, MPHOSPH8, RBBP8, INCENP, THRA, SPHK1, SASS6, CDC45, PDS5B, PIK3R3, H1-10, TAF5L, SPAG5, P2RX7, EIF2B1, PDGFB, MTIF3, EYA3, NTHL1, ACHE, DLG1, SMC1A, CNTRL, CAV2, TOMM22, DDX20, JADE3, PIK3R1, HDAC4, INTS12, SMC2, ZFP36L1, PRKCD, CSTF1, EXOSC2, ZWINT, LAMC1, CAPN10, TRIP6, SF3A1, SNRNP40, PPIG, SURF1, SNRPD1, H1-4, TAOK3, GEMIN8, COX10, INTS4, ORC2, TXNL4A, BCL2L1, PHF5A, NUAK2, DBR1, RNF8, TDG, TARDBP, RBM15B, MAD2L1, HSPA4, ATG10, RBM6, BCS1L, SNCA, QTRT2, CALY, LPXN, ATG16L1, EYA1, SAMM50, DVL1, EDA2R, WDR55, TERT, VCL, OGG1, ATR, TTF1, DTYMK, MTRF1, AKT2, MRPS11, TGFA, XRCC4, NCAPG, DLG4, SNRPD2, KPNA1, RRM2, BUB1B, CENPH, HNRNPDL, FEN1, MPHOSPH10, EDN2, TUBGCP6, PBRM1, LIN7A, ARL6, RP9, DSCC1, ADORA2B, WIPF1, EIF2A, SLC25A4, INO80, GLI2, AGGF1, RBMS2, USP39, RPS6KA5, CDC42EP2, RNASEH2A, MCM3AP, APPL1, PSMG2, MRPS26, TIPIN, CDK5RAP1, NAPG, AUH, PRMT7, UPF3B, CLASP2, TAF12, GLRX2, ACD, MSH3, XRN2, NAE1, DNAJC19, EXO1, SRSF7, MIPEP, BRCA1, PCNA, APC, COX18, REC8, NUP133, SPAST, STMN3, GGCT, SUPT5H, CDK5R1, SYNPO, PBK, CEP63, LYST, WDR12, KNL1, CSTF2, SRSF2, U2AF1, MAP3K2, E2F1, TRMU, PFDN6, AGO4, SRSF1, SNRPB2, AMOT, BRCA2, HCFC1, FKBP1A, URM1, POLE3, ATXN7, ADRB2, ORC1, EIF2B5, HERC5, PRDX5, SNRPG, SYK, CDKN1A, SOD2, TFB2M, LIG3, TPM1, TERF2IP, GTSE1, DDIT3, RUNX3, RFC3, STK16, PPP2R1A, POLA1, ATP7A, EGFR, NDC1, NIFK, USP16, SRSF10, AKT1, CLPB, PHLDA3, PLAGL1, LSM5, TOPORS, MCM3, USF2, SSB, GSN, MCM5, RNMT, H4C1, APTX, SMARCAD1, TRA2B, NOP14, DUT, OPA1, EIF2B3, RSRC1, CENPE, MAEL, PPT1, NOL8, ERBIN, TFAM, TTK, RPL11, FSCN1, NCAPH, ADAT1, CIT, PARD3, CARD10, DHX8, TOPBP1, TJP1, AGRN, MFN2, DKC1, XPC, HMGN2, SMARCB1, POP4, PARD6B, PRPF3, UVRAG, NUSAP1, HUWE1, GTF2H1, PRIM1, SETMAR, MAPK8, EXOSC3, BTG2, CUL3, CTCF, KIF15, PICALM, HIPK2, ATP23, AGO1, INTS10, DMTN, NOP58, AURKAIP1, AFAP1L2, RBPMS, CENPF, TRNT1, DHX16, PRPF6, ACTC1, NHP2, HIRIP3, ETF1, GRSF1, POLD4, SUMO1, LATS2, CDC25A, FSCN2, DDX11, H2BC9, PNRC2, LETM1, MUL1, AIFM1, PARP1, EDNRB, EIF2B2, CTNNB1, NOP56, SNRPA1, NDE1, RPA2, SMAD3, RUVBL1, H1-2, TESK2, DFFB, NUFIP1, NAA10, FAS, TAF1, CDKN3, SFN, RNGTT, RNF20, TUBGCP4, CD40, ACVRL1, SNRPB, NDUFAF1, MORF4L1, KAT5, SRRM1, VMA21, PRKRA, AMBP, WRNIP1, HDAC8, INHBA, TOP3A, TAF6L, GNL1, PKN1, BRCC3, GTF2A2, L3MBTL2, TLN2, DLC1, ZWILCH, DHX15, MAD2L2, MAD2L1BP, SF3B1, POLQ, H2AC4, CPAP, CHEK2, IFT172, RPS16, RPA3, XRCC3, TSN, ATF6, PSMG1, ADSL, UXT, POLB, ZRANB2, TSEN2, FOXO4, MSH2, EXOSC5, ATG4C, SUPT6H, EXOSC7, BARD1, KCNQ5, BBC3, DNMT3B, RIMS1, LIG1, PDGFA, PRMT6, IL12A, LEO1, SLU7, PDGFC
Column: pone.0025991.s001.xlsx-CENPS-Unnamed_1

Genes (237): ATP23, NPM1, IGHMBP2, CAPG, INTS5, KIFC1, EXOSC2, RASA1, CEP72, ACD, OGG1, SFPQ, CITED2, TENT4A, HOOK3, CKAP5, MCM3AP, KIF22, GEMIN8, GSPT1, SMN1, HNRNPD, PIM2, NCAPG, ERI1, CEP135, FANCA, KNL1, DNMT1, TRA2A, HMOX1, MEN1, NAE1, AMFR, TOP3A, BIRC7, RBM14, TLK1, QTRT1, HSPD1, ORC1, KAT5, ZNRD2, CCND1, INTS10, PCNT, SMARCB1, ESPL1, PTEN, SP100, DHX16, TERF2, RNGTT, KIZ, ZNF346, PRMT7, RPS6, RBM5, CDCA5, SF3A2, GTF2H4, SET, SDCBP, RTEL1, SIRT1, MAZ, TLR6, SRSF2, TRPV4, ELP1, HCFC1, MBIP, POLA1, MAD2L2, DEDD2, OSGIN2, FADS1, SLC7A6, ACHE, RB1, TRIM6, ADIPOR1, UPF3A, CTCF, ADAM17, PARP1, DHX38, MTA2, EIF2B3, DGCR8, GOT1, PXN, HMGN2, KAT6A, SAFB, CCNA2, TAF6L, POLD3, STMN1, RPA2, EHMT1, H1-2, HFE, PARP4, PPIH, ABL1, PPAN, DNA2, SOCS1, SART1, FBXO5, INCENP, DDX17, BLOC1S2, AEN, EML4, HBP1, ZNF675, PCBP2, TRIM21, SRSF1, ATP5IF1, ALB, ZWINT, VCX, AP2S1, JADE2, GEMIN5, BAX, POLA2, RBM6, TIMELESS, SLC11A2, RING1, PKMYT1, MAPK8IP1, POLE3, KATNA1, ITGA6, SORBS1, RPL11, GOPC, CX3CL1, SF3B2, SMAD1, FIS1, RAD9A, JMY, ISG20, SMARCAL1, MTRF1, RPS27L, DUSP10, KLHDC3, USP1, ADARB1, GMNN, EDA2R, SNRPC, MCM2, ATRIP, PHLDA3, ADIPOR2, ILF3, KMT2A, GRB10, PPP6C, DMAP1, CDK11B, KHDRBS1, SEPTIN9, CDC42, EXOSC3, SF1, RANBP9, DDB1, ASF1A, PCM1, BUB1B, FOS, TAF10, ZW10, HNRNPH3, CDC34, BMS1, CDKN1A, SOX2, KITLG, VAPB, PPARG, CHAF1A, REPS2, HPGD, SYNCRIP, ANAPC2, NT5E, RASSF1, EIF2AK3, KIF2C, MPHOSPH6, RAD54L, LSM7, SF3B3, TNIK, DCTN3, SRSF4, RPL5, PEX14, DNM3, NCAPD3, ARID1B, ACVR1, WASL, MRPS11, SIPA1, PHIP, SKAP2, SKP2, LSM2, TUBGCP6, EEF1E1, WRN, CWC15, SMAD3, TCF3, SETMAR, FOXL2, CDC7, TARDBP, ZBTB17, SMC1A, JAG2, NONO, PLAGL1, TTLL3, WDR4, CHEK1
Column: pone.0025991.s001.xlsx-CENPT-Unnamed_1

Genes (476): POLA1, TJP1, CD3E, RBPJ, SSB, SMC2, DDIT3, NUP133, MYC, GJA1, ALDH5A1, CALY, SMARCC1, CRYAB, H2AC4, USP16, CEP76, PEX5, PAPOLA, PRP4K, NPAT, PRKRA, SNRNP40, SEH1L, CAPN10, HIRIP3, KIF22, PXN, SRSF9, CRNKL1, DHX16, TSN, ING3, UNG, DIRAS3, BRCC3, HDAC3, AGRN, POLD4, E2F1, ANAPC4, KIF15, PFN2, WAS, NSD3, HNRNPD, DLG4, RPL14, ATXN3, TADA1, WDR6, MPHOSPH6, KNL1, SRSF2, AMBP, IVNS1ABP, CAV1, UPF3A, USP21, CEP63, POLA2, POLB, REPS2, NCBP2, NUAK2, FEN1, ING5, ANAPC10, ERCC5, DDX20, CENPH, SYNPO, KAT8, DBR1, WRNIP1, ATP23, SRRM1, SFSWAP, ZWINT, SRSF1, FGD6, PSMG1, SET, RFC3, IFT172, NOL8, THBS1, MAPK8IP1, TSEN2, CTNNB1, TLN2, SRSF10, RAD51AP1, SLBP, SMAD3, MIS12, EXOSC9, ARHGEF6, GLI2, NCOA6, H1-10, TRA2B, DMWD, NDC1, PTBP1, USF2, TOPBP1, RNPS1, NOP58, MPHOSPH8, CHEK1, PIH1D1, H2AX, DDX11, CDK5RAP1, CDC6, NAP1L4, SMARCB1, HSPA2, DTYMK, APBB2, BCAR1, PMS1, AGGF1, HDAC6, SMARCAD1, TUBGCP6, NUSAP1, LIG1, NUP205, NOP14, ACTN1, GJC1, USF1, BMPR2, CCND3, MCM2, SF3B1, TAOK3, CSDC2, MAPK12, BUB3, IL12A, TUBGCP3, ACTC1, MAZ, FGD3, SPHK1, PPIG, NUF2, PF4, FYRD1, MAPRE1, FOXO4, RAD18, TRNT1, RBMS1, CDK5RAP3, LIG3, DICER1, RAN, RANBP9, RPS13, EIF2B1, NEK6, SMARCA4, POLG, QTRT2, RFC5, RRM2, ING4, TAF6L, MCM5, H1-2, INCENP, H2AC14, MCM4, AASS, ADAM17, POLE3, NACC2, PDS5B, SETMAR, SMG7, TRIP6, KRT7, LSM6, NHERF2, PCNA, CHRNA3, ANAPC5, RASSF1, UBE2N, CTCF, SMC1A, RAD23A, CETN3, RHOB, HNRNPUL1, INSR, AGO4, RAB8A, GATAD2A, SNRPF, GRSF1, ARL6IP4, SORBS3, CIT, ATPAF2, HUWE1, MCM6, BCL3, SRSF7, TLK1, MRPS26, CENPE, RBBP4, EXOSC7, CDC16, RBM6, ADSL, TADA2A, DGKD, LSM8, CAT, RBM5, POLE2, LSM2, PIK3R1, FBXO5, CDKN2B, PDCD4, RAC1, MAD2L1BP, SRPK1, PRIM1, ATF6, RBMS2, CPAP, HAT1, MCM3, PTPRC, RAG1, HCFC1, SNRPE, REV1, TLR6, BRCA2, CDKN1A, MAD2L1, BARD1, MSH2, RAD51, MRPS35, DDX54, SUMO1, JAG2, NIPBL, TESK2, MUTYH, CLPB, POLQ, POLD3, CUL3, PSMG2, RPA2, SNRPA1, TTLL3, SASS6, HINFP, U2AF1, PDGFA, INTS6, SATB1, RBM15B, RNF8, TGFB1, KAT7, SMAD7, DIS3, ERCC8, MYL2, TRIM16, CLASP2, BRCA1, TARDBP, UXT, CUL4A, HNRNPDL, MSH3, STK16, CSTF1, ITGB2, H4C1, NCAPD3, NCAPG, ZNF675, BMP2, AIF1, YEATS4, CDT1, ATG4C, CORO1A, WDR33, SNRPB, LIG4, CHD6, H1-4, RNASEH2A, TRMU, POLE, SMC3, STAT5B, ARID1A, NCAPH, CD3G, DDB1, LAMC1, TERF2IP, DOCK2, KNTC1, ABRAXAS1, EIF2A, SMARCA5, ARL8B, CDCA5, LSM3, CLU, JADE3, PTMS, FLNA, H2BC13, SAFB, DSCC1, PNRC2, MPHOSPH9, COX18, SPAST, CXCR2, HMGB1, SHC1, SKP2, FSCN2, TYMP, MTIF3, NOL3, EXOSC5, NCK2, HMGN2, MPHOSPH10, VCL, EIF2AK3, MACROH2A1, PRMT7, MTRF1, DHX15, CHAF1A, ELOB, MRE11, TIMELESS, CDK2, CCNE2, ZFP36L1, RAD17, CARD10, OPA1, SIK1, KAT6A, TSPAN4, ZW10, CDKN2D, RIPK1, XRCC3, PHLDA3, SRSF6, AUH, CDC25A, HNRNPF, INTS7, DARS1, MAP3K12, PDGFC, HMGB2, STMN1, NOP56, MAP4K1, TRIM27, DFFB, DGKZ, ADD1, INTS12, FBXO4, DUSP9, ACTL6A, H2AC6, HDAC4, GTF2H1, EIF2B5, USP1, DNA2, BRPF1, URM1, CTR9, CAV2, TIPIN, PBRM1, NASP, SAMM50, CCNA2, TP73, HMOX1, MSH5, PCBP1, NDUFS7, RFC4, TPM1, NDUFAF1, CDC45, KAT5, PDGFB, RFC1, MAU2, TRPC4AP, KATNA1, GFI1, H2AC7, BLM, CDC42EP2, RNF168, PPP6C, NUFIP1, UPF1, TENT2, CDK11B, GLI1, RBBP8, CNOT12, DUT, FSCN1, MALT1, CYP24A1, USP39, EYA3, STMN3, LSM4, INTS2, RB1, CCT6B, PRDX5, GMNN, SNRPG, PCM1, KLHDC3, WDR12, CNTRL, SNRPD1, HSPA1A, INTS9, NEDD4, APPL1, CEP135, TDG, PRIM2, CCNG2, PARD3, RRM1, CCNT1, TAF5L, MCM7, POT1, CHEK2, EEF1E1, KIF11, EGFR, CDC23, NCBP1
Column: pone.0025991.s001.xlsx-CENPU-Unnamed_1

Genes (443): SMC2, MAD2L1, ADSL, SNRPB, SMUG1, KNL1, BAZ2A, TPD52L1, RPL5, CECR2, CDK6, TERT, MINK1, PSMG1, SMARCB1, ATP5IF1, PPAN, KIFC1, CORO1A, TJP1, CLASP2, RFC3, POLA2, WASF1, EPGN, ZRANB2, TRNT1, PTPRK, NASP, NUF2, PFDN6, NOP56, TOPBP1, FGD1, KIF15, CYFIP1, RBPMS, AURKAIP1, CPAP, WRN, KHDRBS1, RPA2, HINFP, USP16, CDC25C, NDC1, FGD4, DNA2, BIRC7, CDC45, RASSF1, PDS5B, SUPV3L1, TTF1, CCNA1, PTBP1, TUBGCP3, KIF2C, BRPF1, HIP1, FEN1, LSM7, TMSB4Y, CDKN1A, RAD51AP1, CHEK1, H4C1, PHIP, TFAM, SRPK1, KAT5, PCM1, SRSF7, MYSM1, SRSF2, RRM2, KAT6A, HEXIM2, LAMC1, SKAP2, H2AC7, DDX39A, NCAPH, KIF11, NUSAP1, EXOSC5, MTA2, TRIM6, HNRNPUL1, TAF1, PXN, RRM1, ADIPOR1, PPIH, CNTRL, KRT19, UPF3B, TARDBP, HFE, TERF2, HMOX1, SERBP1, LSM2, SET, DUSP9, USP1, GHR, MAZ, KAT6B, PHLDA3, HMGB2, TPPP, DKC1, OSGIN2, SNCA, SLBP, H1-4, PARD6B, RAG1, CTNNA1, SMARCA4, H2AC6, ING3, RBM3, NOL3, GMNN, APPL1, FOXN3, PPP2CA, TRIM16, SNRNP40, ASF1A, RBBP4, SNRPD1, SRSF6, DOCK2, RBBP8, H2AC4, INTS12, IMP4, SATB1, UBE2N, MCM2, SRRM1, GATAD2A, CLIP1, SHC1, MCM4, SEH1L, DHX16, ORC3, SYNCRIP, MAPK8, CDC40, HNRNPDL, TTLL3, UIMC1, PFN2, RNASEH2A, TRMU, RFC5, DFFA, TOPORS, TAF6, CCND1, EYA3, LIG4, POLA1, RPS6, SMC1A, CKS2, CEP76, PTEN, ARHGEF6, AIF1, ACVR1, KHSRP, CDC25A, HMGN2, POLD1, UPF1, RBM5, PRPF31, TSPAN4, SIRT1, ATP23, H1-3, DFFB, H1-2, MAP3K12, RRP9, DMAP1, DCTN3, SMARCC1, TRIT1, FBL, RHOB, INTS9, SRSF11, RPL14, LSM6, NIFK, HPRT1, NUP62, HUWE1, EZR, BCCIP, MACROH2A1, NFS1, ARID1A, ISG20, FANCG, LSM4, NAE1, CTCF, PHF5A, RPS28, AKAP8, EIF2B3, RNPS1, POLI, CTU1, PIWIL4, TRA2B, MAD2L2, SMARCAD1, ZBTB17, ATG5, EXOSC9, CDC20, BAIAP2, MFN2, TRPV4, BUB1B, TRIM35, DAG1, POLE3, ZWINT, ING5, TPX2, RAD51, RECQL5, ARID1B, CHAF1A, STK11, PRIM2, U2AF1, MDM2, NCAPG, TAF12, CAPZA1, RAD18, RNGTT, TLR6, NDC80, ATXN3, EXOSC3, MAU2, ARL8A, BBS10, IGF1R, MAP3K4, AGO3, SUPT7L, MAPRE1, PFDN1, QTRT2, CDK11B, GTSE1, RAD54L, NOP14, TCF3, KATNA1, ZNF346, BOP1, PREX1, TYMS, H2BC3, TDRD1, DGKZ, UBE2V2, WDR6, ANAPC10, JMY, ATG4C, XAB2, H2AX, ITGB2, GRSF1, BBS4, EXOSC2, KATNB1, WASL, PCNT, TOMM22, H2BC9, CDC7, PLAGL1, NACC2, MAP4K1, HDAC3, PDCD4, SCAMP5, PMS2, SUGT1, LATS1, RUVBL2, SMARCA5, THAP1, GADD45G, SRC, HCFC1, RBPJ, FYRD1, IL7R, GTF2H4, PFKM, EDA2R, ERI1, HNRNPD, MAPT, RPS16, SNRPD3, UPF3A, TUBGCP6, PSMG2, RBM38, SNRPC, BABAM2, XRCC6, PPP5C, CLPB, LONP1, SETMAR, LSM3, RBM15B, ZNHIT6, HDAC8, WDR4, APTX, CSTF2, ZNRD2, H2BC13, SRSF1, STMN1, DHX15, PPP6C, POLD4, PLK1, CENPE, SAFB, BUB3, ORC1, CDCA5, CDC23, DLGAP5, POLQ, RPL11, DDB1, ILF3, KPNA3, CXCL12, WAS, SASS6, NCAPD3, ADAM17, PIH1D1, HACD3, HMGB1, BRCC3, BCAT1, CUL4A, DNMT1, DIS3, CD3E, NCBP1, ZNF675, EPC1, BMPR2, CEP135, SF3A2, SLC11A2, SKP2, TUBE1, PPP2R3B, CD3G, NONO, POP4, SNRPF, RPS14, CDC34, RBM6, UHRF2, PTPRC, CDKN2D, NSD3, EEF1E1, RHOQ, ZW10, FBXO5, PIN1, INTS3, EXOSC7, CCNA2, RAB8A, RFC1, OGG1, KIF22, CDKN2C, SF3A3, SNRPD2, PNRC2, RNF19A, MPG, HDAC6, CDK5RAP1, DNM2, ANAPC4, PCNA, AGRN, ITPR3, PBRM1, CEBPG, GFI1, SFPQ, CDCA8, GOPC, CWC15, MCM3, APOE, POLD3, OS9, SOAT2, CCNE2, TNFRSF19, SRSF10, RPS27L, UBE2A, FGD6, XRCC3, UXT, NEIL1, TTK
Column: pone.0025991.s001.xlsx-CENPW-Unnamed_1

Genes (344): NAP1L4, KCNQ5, SH3BGR, PSRC1, PRC1, AUH, HIP1, TRMU, BRPF1, PSMG1, KIFC1, CUL4A, EDNRB, NCK2, SF3A1, SPMAP2, RPL5, DHX16, F7, EIF2B5, RASSF1, NDUFS4, NPAT, ADAM17, TENT4A, RAD51B, POLE2, HNRNPD, RPS3, POLA1, MCM5, TPM1, POLD4, CENPE, DNMT1, SMARCB1, NUMA1, SMC4, MCM7, PFDN6, KIF23, PHLDA3, MAP3K6, GSK3B, INCENP, CDKN2D, KHSRP, FEN1, QTRT1, CHAF1B, FANCG, VDR, WDR33, MADD, SRC, PCM1, JMY, EYA3, GAS1, PCBP2, TGFB1, AP3S1, POLA2, SRSF6, TARDBP, BLOC1S2, RBM14, MYL2, AKT1, SNCA, ATRIP, HMGN2, TRIM16, PTK2B, RFC3, H2AX, SMARCD1, ARID1B, MSH5, APPL1, PRP4K, FBXO5, ESPL1, MRPS26, HUWE1, DICER1, MYSM1, CDCA8, KIF2C, NDC80, STMN1, MCM3, TRIM27, CENPF, GAB1, SRSF2, MRE11, LPXN, MAP4K2, POLG, RPL11, DMTN, CDC16, DFFB, FYRD1, SRSF4, SAMM50, SART1, EIF3A, USP22, RPA2, IVNS1ABP, NAP1L2, RAD18, USF2, CKS2, ADRA1D, GAS7, HNRNPC, RAD51AP1, NCAPD3, CSNK1E, ADSL, RFC5, AMBP, UBE2V1, NPM1, HNRNPH3, TOMM22, PCF11, PARP1, ACTN2, ACVRL1, XRCC3, RBM3, NOP56, SHC1, CNTRL, SNRPD3, SRSF11, H4C1, RTEL1, HIRIP3, SRSF5, ADARB1, AGO4, L3MBTL2, TRA2B, BRD1, ZNF638, SF3A2, MAP2K7, SMG1, AKR1C1, PIF1, PDS5B, IL1RAP, RBBP8, ILF3, CDC42EP1, NUAK2, GJD3, BRIP1, ING5, EREG, SYNPO, PKMYT1, BLM, DGKD, RIDA, DIRAS3, KIF15, HCFC1, PTPN1, RHOA, CHMP1A, APC, CHAF1A, KMT2A, BRD8, XRCC5, MAD2L2, CEP135, SNRPA1, SRRM1, RPAIN, KIF22, GTF2H1, EEF1E1, FKBP1A, PRPF6, RANBP9, LONP1, TAF9, SMC1A, KRT19, BOP1, PILRB, REV1, CTNNB1, RFC4, DOCK7, WASF3, CIT, CLPB, REV3L, POLQ, PIK3R1, TUBGCP6, CDCA5, MAP1LC3A, PMF1, UBE2C, RBM6, OSGIN2, CCL2, IGFBP4, AGO3, UVRAG, KHDRBS1, SRSF7, ZW10, H1-4, TRNT1, CDC25B, ZFP57, FSCN1, TESK2, P2RX7, ATM, MEN1, AREG, H1-10, TTF2, RSRC1, ETS1, PHF5A, SYNCRIP, TYMS, TTK, RRM2, CKAP5, UBE2E1, TOPBP1, MAPK8IP3, H2BC13, H2AC14, CDC42, PCNT, KAT5, SNRNP200, CHD6, FSCN2, PBRM1, RNF8, WRNIP1, AGO1, PRDX1, PF4, TOP3A, RIPK1, RPS6KA5, CALY, CBX3, ZNF675, RNMT, CXCL3, CDK5R1, CLU, SFPQ, FGD6, SETMAR, GTSE1, ZBTB17, DUT, POLD3, SNRNP70, WIPF1, SIK1, CDC25A, NCAPH, CEP63, CDK2, PRKCG, MTA2, RBM15B, TPX2, HERC5, SF3B2, UNG, CCNE2, RAD54L, CLASP2, IL6R, TRIOBP, NCAPG, H1-2, GMNN, APBB1, TRIM6, TAF6L, ACTL6A, SAFB, PEX14, INTS10, PHIP, SOX6, RAD21, XRCC6, SMN1, TENT2, DDX11, RPS19, BCL3, SNRPG, MAD2L1BP, SPHK1, CDC42EP4, SMG6, NUSAP1, NUF2, IFT172, RBBP4, E2F1, RPS13, BUB1B, DUSP9, MSH3, IFI16, SRSF10, GRSF1, SF1, ATXN7, CDK11B, RBM5, H2BC3, DDX17, KNL1, CXCL8, CDK5RAP1, ACHE, DDB1, SMC3, AURKAIP1
Column: pone.0025991.s001.xlsx-INCENP-Unnamed_1

Genes (291): POLA2, CRYAB, TRIM4, HNRNPUL1, BUB3, DKC1, H2AX, MPHOSPH9, RRM2, PTBP1, NUSAP1, ACD, ATM, TADA2A, SIRT2, TUBGCP5, DUT, MRPS11, H2AC4, MIS12, MORF4L1, MLH1, SRSF7, ZWINT, TIPIN, INO80, SMARCC2, DTYMK, DFFA, CLASP1, EXOSC9, XRCC3, CDCA5, EYA2, FGD4, SASS6, LIG3, SLBP, ING5, FBXO31, RAD51AP1, HELLS, ZW10, LIG4, SUPT5H, BLM, NEK2, MCM6, TERF2IP, KNL1, PRPF3, GCH1, H1-4, PRPF4, PRIM2, PDGFC, MTRF1, CCNE1, TINF2, APTX, TP63, SNRPB, INTS6, H2AC20, EXOSC2, SCO1, DPAGT1, SLC7A6, AASS, VCL, XRN2, SUPT7L, HNRNPF, UNG, PEX14, TERF2, ADIPOR2, FANCC, HINFP, UXT, INTS2, CRNKL1, RPA3, KIZ, POLE2, FANCA, FBXO4, KIF15, SNRNP200, PMS1, NUF2, RNF20, FXYD5, CDKN2B, PIF1, POLD3, CIB1, STK16, UPK1A, NUP133, MID1IP1, MPHOSPH6, ERCC3, RPS15, AEN, NAP1L1, RPL26, HDAC4, PEX5, SMG6, PRPF8, POLG, HNRNPDL, TOP2A, PRPF31, ZWILCH, PRKCG, IGF1R, ATF4, BRCA1, TERT, KNTC1, RPAIN, MGMT, SMARCAD1, RBM3, DVL1, NT5M, ERCC8, TSR1, AFAP1L2, PRMT7, TOP3A, NOL8, CAPN10, INTS7, RNF40, ENG, NCAPH, NDEL1, RRM1, LSM7, LSM6, RAD1, RB1, TAF7, CTU1, CDC42EP5, CDC73, PDS5B, ANAPC10, PRC1, COX18, FBXO5, NDUFAF1, HMGB2, COX11, NCAPD2, NHERF2, DDX20, FSCN2, AKT2, PRIM1, GPAA1, TP53, CSDC2, HMGA2, SRSF1, ORC1, CUL4B, CD27, SKA2, PPP2R3B, HDAC11, NCAPD3, GRB2, EGFL6, OPHN1, GPS2, CEP135, ACVRL1, SUGT1, NPAT, SMARCE1, PDGFB, SET, NEDD4, GEMIN4, NDUFS5, GOT1, CSTF1, SKP2, KATNA1, SNRPA1, KAT8, HIRIP3, DNM3, CCT6B, BLOC1S2, GLRX2, BMP7, HEXIM2, SF3B3, LEO1, TLK1, MCM5, PPP6C, SMC3, NCBP1, H1-2, RPS17, CETN3, POLE3, AGRN, CDK5RAP3, NUFIP1, KPNA3, CPAP, SNRPD1, NF2, TADA1, NCAPG, RECQL, TAOK3, H2AC6, HMGB1, SMAD7, TPPP, SETX, NDUFS7, YEATS4, TRIM27, CUL5, CNOT12, DERL2, LAMC1, CNTRL, MSH3, KAT7, HAT1, SPOP, ANAPC4, MSH5, WDR6, MAP3K9, SMC2, FYRD1, BRCA2, SRSF10, POLA1, CDC6, RAD51D, MCM3, DYRK2, COX10, MCM2, RAB8A, PCNA, MLF1, RPA1, KIF11, RFC5, USP22, H2AC14, SPAG5, TUBG1, PRKCZ, BARD1, RAD17, PAFAH1B1, TENT2, SPAST, CTCF, AIFM2, CENPH, ELP1, SHROOM3, DHCR24, FOXM1, CCNA1, KAT5, H4C1, NDE1, CDT1, MAPK8IP1, EDN2, RPS13, FANCG, SH2B2, DIS3, RBMY1B
Column: pone.0025991.s001.xlsx-MIS12-Unnamed_1

Paper: PMC3189923 (part 2 of 2)
